Paper: PMC8197092
Source: Rummagene, which extracts columns of genes from supplementary tables. Genes are given as human symbols even where the study used another organism, and not in the table's order.

Column: ijerph-18-05564.nxml--Groups
Caption: The details of robust DEGs involved in the oxidative stress pathway are shown in **Table 6**  Robust oxidative stress-related DEGs from OncomineG1KIF9PRDX6SEPP1G2GSSNUDT1PRDX2ANGPTL7MSRAPDLIM1SCARA3G3
Genes (12): GSS, SCARA3, NUDT1, PDLIM1, SELENOP, ANGPTL7, PRB3, PRDX6, KIF9, BAG6, MSRA, PRDX2
